Paper: PMC4771933
Gene lists read by software from the paper's tables and supplementary files (Rummagene). Names were converted to human gene symbols, whatever the organism studied; row order is not kept.

Column: fphys-07-00067.nxml--Gene_s
Caption: CPO that have been traced to a known gene mutation are listed in Table **3**  List of syndromes with a cleft palate and attributed genesTBX22KCNJ2FGFR2FOXE1CHD7NIPBL, SMC1A, SMC3EFNB1DHCR24SLC26A2TBX1, COMTFOXC2KMT2D, KDM6AKAL1 (Type 1), FGFR1 (Type 2)FLNBCHRNGTGFBR1, TGFBR2, SMAD3, TGFB2DHODHBCOROFD1FLNASOX9COL2A1, COL11A1, COL11A2, COL9A1, COL9A2IRF6TWIST1DHCR7SMSTCOF1, POLR1C, POLR1DPHF8PQBP1
Genes (22): TWIST1, SOX9, CHD7, OFD1, FOXC2, FLNA, SMS, DHCR24, FOXE1, IRF6, SLC26A2, EFNB1, PQBP1, DHCR7, KCNJ2, FGFR2, CHRNG, PHF8, FLNB, BCOR, DHODH, TBX22
